Source: Rummagene, which extracts columns of genes from supplementary tables. Genes are given as human symbols even where the study used another organism, and not in the table's order.

Genes (5): ATP5PF F2 F3 F5 F7
Column: main.nxml--Description
Caption: types of fractures (F1 to F7). The location of these samples is shown in **Table 1**  Location of the studied samples in [1]F7F6F5Vug PorosityF4F3Palaeocene host rockF2F1

Paper: PMC7327800
